Paper: PMC9750687
Source: Rummagene, which extracts columns of genes from supplementary tables. Genes are given as human symbols even where the study used another organism, and not in the table's order.

Column: medi-101-e32165.nxml--Gene_name
Caption: to BC. The color of nodes in the PPI network such as ALB, EGFR, ESR**1**  Degree values of crucial target proteinsALBEGFRESR1ARPGRHSP90AA1
Genes (6): ALB, AR, EGFR, ESR1, HSP90AA1, PGR
